Paper: PMC12955509
Gene lists read by software from the paper's tables and supplementary files (Rummagene). Names were converted to human gene symbols, whatever the organism studied; row order is not kept.

Column: FSB2-40-e71641-s001.xls-Supplementary_Table_S4-Rosacea
Genes (1107): ABCA4, ABCB1, ABCD3, ABCF1, ABCG1, ABHD14A-ACY1, ABHD5, ACAA2, ACAD8, ACADM, ACADVL, ACAT2, ACER3, ACLY, ACO1, ACOT1, ACOT2, ACOT4, ACOX2, ACP1, ACP3, ACP5, ACP6, ACSBG1, ACSF3, ACSL1, ACSL3, ACSL5, ACSM3, ACSS3, ACTN1, ADA2, ADAM12, ADAM19, ADAM28, ADAM9, ADAMDEC1, ADAMTS15, ADGRE2, ADGRG2, ADGRG7, ADGRL3, ADRB1, ADTRP, AGER, AGPAT1, AGPAT3, AGR2, AGTRAP, AHR, AHSG, AIF1, AIM2, AIP, AKNA, AKR1B10, ALAS1, ALDH1A1, ALDH1A3, ALG13, ALOX15B, ALOX5AP, ALPI, ANAPC1, ANGPTL4, ANKDD1A, ANKRD11, ANPEP, APMAP, APOBEC3A, APOBEC3A_B, APOBEC3B, APOBEC3F, APOBEC3G, APOC1, APOL1, APOL3, APOL6, APOM, AREG, ARG1, ARG2, ARHGAP25, ARHGAP28, ARHGAP30, ARHGAP9, ARID1A, ARPC1B, ARSF, ATF6B, ATP12A, ATP6V0D2, ATP6V1B2, ATP6V1C2, ATP6V1G2, ATXN3, AURKA, AWAT1, B3GALT4, BAG6, BATF, BCAT2, BCL2, BCL2A1, BCL2L1, BCL2L11, BEAN1, BGLAP, BHLHE22, BID, BIN2, BIRC2, BIRC3, BIRC5, BLM, BLTP1, BPY2, BRD2, BRI3BP, BST2, BTG1, BZW1, C16orf54, C1QA, C1QB, C1QC, C1QTNF12, C1orf162, C2, C3AR1, C3orf80, C4A, C6orf15, C6orf47, CA6, CACNB4, CALHM5, CALHM6, CALML3, CAMP, CAMTA1, CARD18, CARD6, CASP3, CCHCR1, CCL17, CCL18, CCL19, CCL2, CCL20, CCL3, CCL3L3, CCL4, CCL5, CCL8, CCNA2, CCNB1, CCR1, CCR5, CCR7, CD14, CD163, CD163L1, CD1B, CD2, CD200, CD200R1, CD24, CD247, CD27, CD274, CD28, CD36, CD3D, CD3G, CD48, CD52, CD53, CD69, CD74, CD83, CD84, CD8A, CD96, CDH26, CDK10, CDKL2, CDKN1B, CDSN, CEACAM1, CEBPD, CECR2, CEMIP, CERS3, CETP, CFAP20, CFAP251, CFB, CFL1, CGA, CH25H, CHI3L1, CHI3L2, CHIT1, CHN1, CHP1, CHRNA3, CHRNA9, CHST11, CIDEA, CILP, CKAP2, CKMT1A, CKMT1B, CLEC2D, CLEC7A, CLIC1, CLMP, CMPK2, CMTM7, CNDP1, CNDP2, COCH, COL11A2, CORO1A, COTL1, CPA4, CRAT, CREB1, CRP, CRTAM, CSF2RA, CSF2RB, CSNK2A2, CST7, CSTB, CTH, CTLA4, CTSB, CTSC, CTSS, CTSV, CTSW, CTSZ, CUX2, CX3CR1, CXCL1, CXCL10, CXCL11, CXCL13, CXCL2, CXCL6, CXCL8, CXCL9, CXCR2, CXCR6, CYB5A, CYBA, CYBB, CYFIP2, CYP27A1, CYP4F2, CYP4F3, CYP4F8, CYP4X1, DACH1, DAPK2, DAXX, DBNDD1, DCAF4, DCANP1, DCLK2, DCN, DDHD1, DDO, DDR1, DDX39B, DDX3Y, DEFB4A, DEFB4B, DERL1, DGKB, DHCR7, DHDDS, DHRS2, DHRS9, DHX16, DIO2, DIRAS3, DMXL2, DNAH17, DNAH8, DNAJC11, DNASE1L2, DNASE1L3, DOCK10, DOCK8, DPF3, DRC4, DRC9, DSC2, DTX4, DUSP16, DUSP4, DUSP6, DXO, EBP, ECHDC1, EFCAB3, EFHD2, EGFL8, EGFR, EGR2, EHBP1L1, EHF, EIF1AY, ELAVL2, ELOVL3, ELOVL5, EML6, ENO1, EOMES, EPSTI1, ERO1A, ERVMER34-1, EVI2A, EVI2B, FA2H, FABP6, FABP7, FADS1, FADS2, FAM169A, FANCA, FAP, FAR2, FASN, FAXDC2, FBP1, FBP2, FBXO32, FCER1G, FCGR2A, FCGR3A, FCGR3B, FCHSD1, FCMR, FCN1, FDCSP, FDFT1, FDPS, FERMT3, FGR, FH, FLG, FLOT1, FLVCR2, FMO2, FMO3, FOXC1, FOXE1, FOXG1, FPR3, FUT3, FYB1, FZD5, G6PD, GABRA4, GAL, GATA6, GATD3, GBA2, GBP1, GBP4, GBP5, GBP6, GCLM, GDA, GDPD3, GJA1, GJB1, GJB2, GK, GK3, GK5, GLDC, GLUL, GM2A, GNB2, GNL1, GOLGA8A, GPANK1, GPATCH3, GPD1, GPR15LG, GPR171, GPR18, GPR183, GPR65, GPR84, GPSM3, GPT, GPT2, GPX2, GPX3, GRHL1, GRIN2A, GSTA1, GSTM1, GSTP1, GSTT1, GTF2B, GTF2H4, GZMA, GZMB, GZMH, GZMK, H1-2, H2AC19, HACL1, HAO2, HAS3, HAUS7, HAVCR2, HBEGF, HCLS1, HEATR4, HERC2, HERC6, HILPDA, HK2, HLA-B, HLA-C, HLA-DMA, HLA-DMB, HLA-DOA, HLA-DPA1, HLA-DPB1, HLA-DQA1, HLA-DQA2, HLA-DQB1, HLA-DQB2, HLA-DRA, HLA-DRB1, HLA-DRB5, HLA-E, HMGCR, HMGCS1, HMGN2, HMOX1, HP, HPSE, HS3ST3A1, HSD17B2, HSD17B8, HSD3B1, HTR3A, HUS1B, HYAL4, HYCC1, ICAM1, ID1, IDH1, IDO1, IER3, IFI27, IFI30, IFI44, IFI44L, IFI6, IFIT3, IFITM1, IFITM2, IFNA2, IFNG, IGF1R, IGFBP3, IGH, IGK, IGLL5, IGSF6, IKZF1, IKZF3, IL10RA, IL12RB1, IL13, IL13RA1, IL15, IL17A, IL18, IL18BP, IL1A, IL1B, IL1RN, IL21R, IL22, IL26, IL27RA, IL32, IL33, IL36G, IL4, IL4I1, IL4R, IL5, IL6, IL7R, INPP4B, INSIG1, IRAK3, IRF1, IRF4, IRF7, IRF8, IRF9, ISG20, ITGA1, ITGAL, ITGB2, ITGB4, ITK, ITPR3, IVL, JAK3, JAML, JCHAIN, JUN, KCNJ15, KCNJ3, KCNJ6, KCNK7, KCNQ2, KDM5D, KDR, KIF2A, KLHDC7B, KLHL6, KLHL8, KLK10, KLK13, KLK5, KLK6, KLK7, KLK9, KLRB1, KLRC1, KLRC2, KLRC4-KLRK1, KNSTRN, KPNA2, KRT10, KRT16, KRT17, KRT25, KRT6A, KRT6B, KRT6C, KRT71, KRT79, KRTAP19-1, KRTAP19-3, KRTAP7-1, KRTAP8-1, KYNU, LAMP3, LAPTM5, LAT, LCE3D, LCK, LCN2, LCP1, LCP2, LDHD, LEMD2, LGALS2, LGALS3BP, LILRB2, LIPG, LOC124902693, LOC124903404, LOC124903759, LOC124909439, LPCAT3, LPIN1, LPXN, LRG1, LRP8, LSM2, LST1, LTB, LTBP3, LTF, LY6E, LY6G5B, LY6G5C, LY9, LY96, LYN, LYZ, MAB21L2, MAD1L1, MAP3K11, MBTPS2, MC1R, MDC1, ME1, MECOM, MECR, MEN1, MERTK, MGAM2, MGAT4A, MGAT5, MGST1, MICA, MICB, MKNK1, MLIP, MME, MMP1, MMP12, MMP2, MMP3, MMP8, MMP9, MNDA, MOCOS, MOCS1, MOGAT1, MOGAT2, MOXD1, MPEG1, MPZL1, MRAP, MRGPRX2, MRPS22, MRPS25, MS4A1, MS4A4A, MS4A6A, MS4A7, MSH5, MSMO1, MSR1, MSRB1, MTHFR, MUC1, MUCL3, MX1, MXD1, MYD88, MYL1, MYO1F, MYO3A, MZB1, NABP1, NADK, NAMPT, NANOS1, NCKAP1L, NCKAP5, NCOA7, NDP, NEK6, NETO2, NEU1, NFE2L3, NFKBIZ, NHSL2, NISCH, NKG7, NLGN4Y, NLRC3, NLRP3, NLRX1, NOCT, NPL, NQO1, NR1H2, NR1H3, NR2E1, NRP2, NRXN3, NSDHL, NT5C3A, NUDC, NUFIP1, NUS1, OAS1, OAS2, OASL, OLAH, OLFM4, OPRPN, OR9A4, OSMR, OTUB2, P2RX4, P2RY10, P2RY2, P2RY8, PACS1, PADI4, PAPPA, PAPSS2, PARP14, PARP9, PAX5, PBX2, PC, PCDH15, PCLO, PCNX3, PCP4L1, PCTP, PDCD6IP, PDE4B, PDE6A, PDHA1, PDSS1, PDXK, PDZK1, PDZK1IP1, PECR, PFKFB4, PGBD5, PGD, PGPEP1L, PGRMC1, PI3, PIGV, PIK3AP1, PIK3R1, PIK3R3, PIN4, PIPOX, PITX2, PKLR, PKN2, PKP2, PLA1A, PLA2G2A, PLA2G7, PLAAT3, PLAAT4, PLAC8, PLAUR, PLEK, PLIN2, PLIN5, PLSCR1, PM20D1, PNLDC1, PNLIPRP3, PNP, PNPLA3, PON3, POU2AF1, POU3F3, POU5F1, PPARG, PPARGC1B, PPIF, PPM1H, PPM1K, PPP1R10, PPP1R16B, PPP1R18, PPT2, PRDM7, PRICKLE2, PRKCA, PRKCQ, PRKG1, PRR23C, PRR3, PRR9, PRRC2A, PRSS27, PRSS58, PSMB10, PSMB9, PSME2, PSORS1C1, PSPH, PTGDR, PTGDS, PTGR2, PTN, PTPN22, PTPRC, PTPRE, PVRIG, PXMP4, PYHIN1, RAB15, RAB27A, RAB31, RAC2, RARA, RARB, RARRES1, RARS1, RASA4B, RASSF4, RBM24, RBM47, RCSD1, RDH11, RECQL4, REEP6, RELA, RGL2, RGS1, RGS18, RGS5, RHCG, RHOH, RIMS1, RIN3, RING1, RIPOR3, RNASE3, RNASE6, RNASET2, RNF217, RPL13, RPP21, RPS18, RPS24, RPS4Y1, RPS6KA1, RPSA2, RRAD, RRM2, RSAD2, RSRP1, RTP4, RUBCNL, RXRA, RXRB, RXRG, S100A12, S100A2, S100A7, S100A7A, S100A8, S100A9, SAA2, SAA2-SAA4, SAA4, SACK1A, SAMD9, SAMSN1, SAPCD1, SAR1B, SASH3, SC5D, SCML4, SEC14L4, SEL1L3, SELE, SELL, SELPLG, SEMA3C, SEMA3E, SEMA5A, SEMA6D, SEPTIN11, SEPTIN6, SEPTIN8, SERPINA1, SERPINA3, SERPINB13, SERPINB3, SERPINB4, SERPINB9, SERPINE2, SFMBT2, SFN, SFRP4, SFTA2, SGIP1, SGK2, SGPP2, SH2D1A, SH3BGRL3, SH3TC1, SHBG, SIPA1, SIPA1L2, SIRPG, SKIC2, SLAMF1, SLAMF7, SLAMF8, SLC12A8, SLC15A1, SLC16A6, SLC17A5, SLC19A3, SLC24A4, SLC24A5, SLC25A18, SLC25A33, SLC25A35, SLC26A9, SLC2A14, SLC2A3, SLC30A10, SLC40A1, SLC41A1, SLC44A3, SLC44A4, SLC45A2, SLC46A3, SLC51A, SLC5A6, SLC6A14, SLC7A5, SLC7A7, SLCO2B1, SLCO4C1, SLITRK4, SLPI, SMCO4, SMPD3, SNX10, SNX20, SNX32, SOAT1, SOCS3, SOD1, SOD2, SORCS3, SOX7, SOX9, SP140L, SPATA2L, SPATA33, SPIDR, SPINK5, SPNS2, SPOCK2, SPP1, SPRR1A, SPRR1B, SPRR2B, SPRR2G, SPRR3, SPRR4, SRD5A3, SRGN, SRPX2, SRXN1, ST6GALNAC1, ST6GALNAC4, ST8SIA4, STARD3NL, STEAP1B, STIM1, STING1, STK3, STMN2, SUOX, SUSD4, SV2B, SYBU, SYN2, TACR3, TAGAP, TAGLN3, TAP1, TARP, TAS2R38, TAS2R4, TAS2R5, TCERG1L, TCF19, TCF25, TCHH, TCN1, TDO2, TDRD12, TENT5C, TF, TFEC, THEMIS, THEMIS2, THRSP, TIFAB, TIGAR, TIMP4, TKT, TLCD2, TLCD4, TLR1, TLR2, TLR3, TLR4, TLR7, TLR8, TM7SF2, TMC5, TMC8, TMED5, TMEFF2, TMEM135, TMEM165, TMEM176A, TMEM176B, TMEM91, TMEM97, TMPRSS11D, TMPRSS11E, TMPRSS4, TMT1B, TNF, TNFRSF10B, TNFRSF17, TNFRSF1B, TNFRSF21, TNFSF13B, TNFSF15, TNFSF8, TOP1, TOX, TP53INP2, TRAF3IP3, TRAT1, TRG, TRHDE, TRIL, TRIM10, TRIM22, TRIM39, TRIM55, TRIM63, TRIP11, TRPM8, TRPV4, TSC22D1, TSPAN6, TST, TTC12, TTC39B, TTLL4, TUBB3, TXNL4B, TYMP, UBD, UBE2L6, UBE2QL1, UBE2S, UBIAD1, UBXN11, UCP2, UGT1A1, UGT2A1, UGT2A2, ULK4, UNC5B, UPB1, USP8, USP9Y, VAMP3, VARS1, VARS2, VASH2, VCAM1, VDR, VEGFA, VMP1, VNN1, VPS52, VPS9D1, VWA7, WARS1, WDR46, WEE2, WFDC12, WHR1, WIPF1, WNT11, WNT5A, WNT7B, WSB1, XAF1, XDH, XIAP, ZBTB12, ZC2HC1B, ZC3H12A, ZC3H12D, ZDHHC2, ZFAND5, ZFP57, ZFY, ZNF100, ZNF117, ZNF254, ZNF276, ZNF366, ZNF589, ZNF593OS, ZNF778, ZNF91
